Paper: PMC9272877
Source: Rummagene, which extracts columns of genes from supplementary tables. Genes are given as human symbols even where the study used another organism, and not in the table's order.

Column: 12906_2022_3660_MOESM2_ESM.xlsx-Sheet2-Table_S1_Total_input_gene_list
Caption: As mentioned above, the top 30 core targets (see Additional file **2**)  Additional file 2: Table S1. Total input gene list
Genes (30): RXRA NFKB1 NCOA1 AKT1 RELA FOS EP300 TP53 PRKCD ESR1 AGT RB1 APP STAT3 MAPK14 C3 JUN TNF MAPK1 IL6 FGA HSP90AA1 RHOA NR3C1 EGFR APOB SUMO1 MAPK8 ANXA1 RAC1
